Paper: PMC3140053
Source: Rummagene, which extracts columns of genes from supplementary tables. Genes are given as human symbols even where the study used another organism, and not in the table's order.

Column: v1.xml-Table_2-Gene
Genes (7): CXCL12 IL4 IL6 IL6ST PTGS2 STAT3 TNF

Column: v1.xml-Table_3-Gene
Genes (11): AKT1 CXCL12 IL4 IL6 IL6ST MAF PIK3R1 PTGS2 STAT3 TNF VEGFA
